Paper: PMC11439301
Gene lists read by software from the paper's tables and supplementary files (Rummagene). Names were converted to human gene symbols, whatever the organism studied; row order is not kept.

Column: 12933_2024_2444_MOESM1_ESM.pdf-19-Unnamed_2
Genes (5): FTO, METTL14, ALKBH5, METTL3, WTAP
